Paper: PMC9556814
Source: Rummagene, which extracts columns of genes from supplementary tables. Genes are given as human symbols even where the study used another organism, and not in the table's order.

Column: Table_1.docx-0-fr-gene
Caption: Ninety-eight ferroptosis-associated lncRNAs were determined to be positively correlated with canonical ferroptosis-associated genes ( **Table S1**)  Click here for additional data file
Genes (15): MT1G, STEAP3, HMOX1, DPP4, RPL8, ALOX12, EMC2, ALOX5, PTGS2, ZEB1, AKR1C3, FADS2, AKR1C1, ACSF2, ALOX15
